Source: Rummagene, which extracts columns of genes from supplementary tables. Genes are given as human symbols even where the study used another organism, and not in the table's order.

Genes (23): B3GAT1, CCR4, CCR6, CCR7, CD14, CD19, CD27, CD4, CD69, CD8A, CTLA4, CXCR3, CXCR5, ENTPD1, EOMES, FAS, ICOS, IL7R, LAMP1, PTPRC, TBX21, TIGIT, TNFRSF18
Column: v1.xml-Table_2-Antigen

Paper: PMC10206822
